Paper: PMC3808836
Gene lists read by software from the paper's tables and supplementary files (Rummagene). Names were converted to human gene symbols, whatever the organism studied; row order is not kept.

Column: v1.xml-Table_2-RefSeq_Genes_includesgenes_in_which_only_intronis_affected
Genes (29): AGBL4, CNTN1, CTNND2, DLGAP1, DOCK1, EML6, EXOC4, GJD2, GPC6, GRID2, IDO2, IFT80, KALRN, KANK4, LRRC20, MAN1A1, METTL4, NAT1, ORC4, PLXDC2, PRKN, PYHIN1, RALYL, RIT2, RNF213, RSPO2, SCFD2, TMTC2, TTC29
